Paper: PMC11339366
Gene lists read by software from the paper's tables and supplementary files (Rummagene). Names were converted to human gene symbols, whatever the organism studied; row order is not kept.

Column: 41467_2024_51489_MOESM8_ESM.xlsx-Supplementary_Fig_2b-Unnamed_1
Genes (12): CCL5 CSF1 CXCL11 CXCL8 IFNL1 IFNL3 IL15 IL23A KDR LTA LTB TNFRSF9
